Paper: PMC5671374
Gene lists read by software from the paper's tables and supplementary files (Rummagene). Names were converted to human gene symbols, whatever the organism studied; row order is not kept.

Column: v1.xml-Table_3-Ensembl_ID; v1.xml-Table_3-Associated_GeneName
Genes (23): HR VAV2 SH3BP4 BAIAP2 PAK3 PLB1 DOCK5 LOXL3 DAB1 FGD4 PIR RANBP17 RNF24 CHN2 CACNA1D CDC42BPB SIGLEC10 AXL PLD1 ARHGEF39 NUMBL ARHGEF40 PPP1R13B
